Source: Rummagene, which extracts columns of genes from supplementary tables. Genes are given as human symbols even where the study used another organism, and not in the table's order.

Genes (5): AGRN, NFATC1, SEMA6D, CACNA1G, VAV2
Column: mmc1.pdf-13-Unnamed_6

Genes (15): CDH3, CSKMT, KIFC3, HTR2B, RUNDC1, OLR1, ADGRG3, ARMH2, RET, STUM, TMEM72, KIF18B, ADAM11, GPC4, INSRR
Column: mmc1.pdf-18-ND6

Genes (26): SPP1, PDGFD, FN1, GJC1, NCAM1, SEMA3C, LAMC1, ALCAM, FGF1, IL34, JAM3, COL4A1, PTPRM, NAMPT, TGFB1, TGFB3, LAMA4, PCDHGA4, TENM3, CADM1, COL4A6, COL4A2, TENM4, THBS1, SEMA6A, PECAM1
Column: mmc3.xlsx-Suppl_Table_3-Unnamed_2

Genes (28): PCDHGA4, ADGRL3, RORA, CD6, GJC1, PDGFRB, NCAM1, NCAM2, CADM1, PTPRM, GRIK3, CD38, JAM3, CSF1R, CD47, PLXNA2, ADGRG6, FGFR2, CD44, PLXNA4, PPARA, PECAM1, GRIK2, PTGER3, GRIA4, FGFR1, DAG1, ADGRL2
Column: mmc3.xlsx-Suppl_Table_3-Unnamed_3

Genes (43): L1CAM, TENM4, LAMB1, NCAM1, COL4A1, COL6A1, PTPRS, PECAM1, LAMB2, LAMA5, ANGPT1, APP, CDH5, COL3A1, PDGFD, COL4A5, FN1, FGF2, PTPRM, LAMC3, BMP6, COL1A1, COL1A2, COL6A3, CDH3, COL4A2, EFNB2, TNC, LAMA4, JAG1, HSPG2, NTF3, LAMA3, NTN1, PTPRC, LAMC1, COL4A6, BTC, NRXN1, EFNA5, TENM3, LRFN5, NTN4
Column: mmc4.xlsx-Suppl_Table_4-Unnamed_2

Genes (36): CD44, PTPRS, NTRK3, PDGFRB, ADGRG6, UNC5C, LRRTM4, EPHA3, EPHA7, CDH5, CDH3, EPHB1, PECAM1, NCAM1, EGFR, NOTCH2, PTPRM, CD38, ADGRL1, NTRK2, NLGN1, DAG1, FGFR1, TEK, NOTCH1, CLSTN1, PTPRD, NOTCH3, ADGRG1, CD74, NCAM2, L1CAM, ERBB4, ADGRL2, EPHA5, MRC1
Column: mmc4.xlsx-Suppl_Table_4-Unnamed_3

Paper: PMC12539266
